Paper: PMC7849311
Source: Rummagene, which extracts columns of genes from supplementary tables. Genes are given as human symbols even where the study used another organism, and not in the table's order.

Column: JO2021-8847307.nxml--Description
Caption: and most of the immune markers in KIRC after tumor purity modulation were performed (**Table 2**)  Correlation analysis between ACE2 and gene biomarkers of immune cells in KIRC (TIMER)Cor.CD8+ T cellCD8BT cell (general)CD3ECD2B cellCD79AMonocyteCD115 (CSF1R)TAMCD68IL10M1 macrophageIRF5COX2 (PTGS2)M2 macrophageVSIG4MS4A4ANeutrophilCD11b (ITGAM)CCR7Natural killer cellKIR2DL3KIR2DL4KIR3DL1KIR3DL2KIR3DL3KIR2DS4Dendritic cellHLA-DQB1HLA-DRAHLA-DPA1BDCA-1 (CD1C)BDCA-4 (NRP1)CD11c (ITGAX)Th1STAT4STAT1IFN-g (IFNG)TNF-a (TNF)Th2STAT6STAT5AIL13TfhIL21Th17IL17ATregCCR8STAT5BTGFb (TGFB1)T cell exhaustionCTLA4LAG3TIM-3 (HAVCR2)GZMB
Genes (32): CCR7, CCR8, CD2, CD3E, CD68, CD79A, CD8B, CTLA4, GZMB, HLA-DPA1, HLA-DQB1, HLA-DRA, IL10, IL13, IL17A, IL21, IRF5, KIR2DL3, KIR2DL4, KIR2DS4, KIR3DL1, KIR3DL2, KIR3DL3, LAG3, MS4A4A, STAT1, STAT4, STAT5A, STAT5B, STAT6, STIM1, VSIG4
